Paper: PMC7569414
Source: Rummagene, which extracts columns of genes from supplementary tables. Genes are given as human symbols even where the study used another organism, and not in the table's order.

Column: MSB-16-e9698-s003.xlsx-EV_Table_2-Table_EV2_High_quality_core_genes_identified_from_CEN-tools_pipeline_with_core-gene_classification_annotations
Caption: S2. The complete set of high‐confidence core essential genes is available to download from **Table EV2**  Table EV2  Click here for additional data file
Genes (514): AAMP, AATF, ACO2, ACTR6, AFG2A, AFG3L2, AGAP6, AK6, AKIRIN2, ALDOA, ALG1, ALG11, ALYREF, ANAPC11, ANKLE2, AP2M1, AP2S1, ARFRP1, ARMC7, ARPC3, ARPC4, ATP1A1, ATP5F1B, ATP5F1D, ATP5MF, ATP6V1B2, ATP6V1C1, ATP6V1F, ATP6V1G1, ATP6V1H, ATR, ATRIP, AURKA, BANP, BCAS2, BCL2L1, BCLAF1, BDP1, BMS1, BOP1, BRD4, BRF1, BRF2, BRIX1, BUB1, CACTIN, CAPZB, CARS1, CCDC59, CCNA2, CCNB1, CCND1, CDC23, CDC26, CDC45, CDC6, CDC7, CDCA5, CDCA8, CDK11A, CEBPZ, CENPE, CENPK, CENPN, CENPW, CEP192, CHCHD4, CHD4, CHMP3, CHMP4B, CLSPN, CLTC, CNOT3, COPE, COPG1, COPS2, COPS4, COPS5, COPS8, COX17, CPSF1, CPSF6, CRCP, CRKL, CSNK1A1, CSNK2B, CSTF1, CSTF3, CTCF, CTNNBL1, CWC22, DAP3, DARS1, DBF4, DCTN2, DCTN3, DCTN4, DCTN6, DDX23, DDX24, DDX42, DDX51, DDX54, DDX59, DDX6, DENR, DHDDS, DHFR, DHX16, DHX36, DNAJC17, DNAJC8, DNAJC9, DNM2, DPH3, DR1, DSN1, DUT, DYNC1H1, DYNLRB1, ECT2, EIF1, EIF1AD, EIF2B2, EIF2B4, EIF3CL, EIF3E, EIF3M, EIF4A1, EIF4E, EIF4G1, EIF5, ELOB, ELP3, ESPL1, ESS2, ETF1, EXOSC5, EXOSC9, FAM32A, FBL, FBXO5, FIP1L1, GBF1, GEMIN4, GEMIN6, GEMIN7, GGTLC2, GINS1, GNL2, GOLGA6A, GOSR2, GPN1, GPN2, GRB2, GRWD1, GTF2A1, GTF2A2, GTF2E1, GTF2E2, GTF2F2, GTF2H3, GUK1, H2AC20, H2BC11, H2BC13, H2BC21, HAUS3, HAUS4, HAUS8, HMGCR, HMGCS1, HNRNPH1, HSCB, HSPD1, HYOU1, HYPK, IARS2, IK, ILF2, INCENP, INTS11, INTS2, INTS4, INTS6, INTS7, IPO11, IPO7, ISY1, KANSL1, KANSL2, KCMF1, KIF18A, KIN, KNL1, LAMTOR3, LETM1, LSM3, LSM4, LSM5, LSM6, LTV1, LYRM4, MAD2L2, MAT2A, MCL1, MCM2, MCM6, MED17, MED20, MED21, MED22, MED28, MED4, MED6, MED7, METAP1, METTL14, MFAP1, MFN2, MIS12, MLST8, MMS19, MRPL34, MRPL35, MRPL41, MRPS10, MRPS21, MRPS5, MRTO4, MTBP, MTOR, MTREX, NAA15, NAA20, NACA, NAPG, NCAPD2, NCAPG, NCAPG2, NCAPH, NCAPH2, NDUFAB1, NEDD1, NELFCD, NFS1, NFYC, NIFK, NOB1, NOL12, NOL7, NOL8, NOP10, NOP14, NOP58, NOPCHAP1, NPAT, NRBP1, NRDE2, NRF1, NSL1, NSMCE3, NUBP1, NUBP2, NUCLEOLIN, NUP107, NUP205, NUP43, NUP93, NUP98, OIP5, ORC1, PABPN1, PAM16, PCBP1, PCBP2, PCF11, PDAP1, PDCD11, PDCD2, PDE4DIP, PDRG1, PES1, PFDN6, PGD, PHAX, PLK4, PMF1, PNN, PNPT1, POLD1, POLD2, POLD3, POLE, POLE2, POLR1F, POLR1H, POLR2F, POLR2K, POLR3B, POLR3E, POLR3F, POP4, POP7, PPIL4, PPP1CA, PPP1CB, PPP1R10, PPP1R11, PPP1R12A, PPP1R7, PPP1R8, PPP2R1A, PPP2R3C, PRC1, PRPF3, PRPF40A, PRPF6, PSMB5, PSMB6, PSMC1, PSMC4, PSMD2, PSMD6, PSMD7, PSMD8, PSMG4, PTPN11, PTPN23, PWP1, PYROXD1, RABGGTA, RAD17, RAD51, RARS1, RBBP4, RBBP5, RBBP8, RBM19, RBM22, RBM25, RBM39, RBMXL1, RFC3, RFT1, RINT1, RIOK1, RNMT, RNPC3, RPA3, RPAIN, RPAP1, RPAP2, RPAP3, RPF1, RPL17, RPL31, RPL34, RPL36AL, RPL38, RPL5, RPL7, RPL7A, RPN1, RPP14, RPP30, RPP40, RPS10, RPS15, RPS24, RPS25, RPS27A, RPS28, RPS29, RPS9, RPTOR, RRM2, RRP15, RRP7A, RRP9, RSL1D1, RSL24D1, RTF1, RTF2, RUVBL1, SAP30BP, SART1, SASS6, SBDS, SCAP, SCFD1, SDE2, SEC61A1, SEC61G, SENP6, SETD1A, SF3A1, SF3B4, SFPQ, SFSWAP, SGO1, SIN3A, SKP1, SLC25A3, SLC39A7, SMARCE1, SMC3, SMC5, SMC6, SMG1, SMG5, SMG6, SMNDC1, SNAP23, SNAPC3, SNAPC5, SNF8, SNRPB, SNRPE, SNRPG, SNUPN, SOD1, SON, SPCS2, SPCS3, SPDL1, SPRTN, SRCAP, SRP54, SRP68, SRP72, SRP9, SRSF11, SSB, SSRP1, STX18, STX5, SUGP1, SUPT16H, SUPT4H1, SYF2, TAF10, TAF1B, TAF1C, TAF2, TBCA, TBCB, TCOF1, TFIP11, THAP1, THG1L, THOC1, THOC7, TIMELESS, TIMM9, TINF2, TIPIN, TMA16, TOP3A, TOPBP1, TP53RK, TPR, TRAPPC11, TRAPPC5, TRAPPC8, TRIAP1, TRNT1, TSG101, TTK, TUBA1C, TUBGCP4, TUBGCP5, TXNL4B, U2SURP, UBA2, UBAP1, UBE2D3, UBE2I, UBR4, UFD1, URB2, URI1, USP17L5, USP36, USP37, USP5, UTP11, UTP18, UTP6, VIRMA, VMP1, VPS18, WDHD1, WDR1, WDR18, WDR46, WDR5, WDR55, WDR82, WTAP, XRCC5, XRN1, XRN2, YAE1, YBX1, YEATS4, YKT6, ZBTB11, ZC3H8, ZCCHC9, ZMAT2, ZNF207, ZNF492, ZNHIT2

Column: MSB-16-e9698-s005.xlsx-Gene_annotations-mutations-Table_EV4_List_of_oncogenic_and_hotspot_mutations_used_as_contexts_in_CEN-tools
Caption: Specific protein changes for the hotspot mutations used in this study are detailed in **Table EV4**  Table EV4  Click here for additional data file
Genes (111): ABCC4, AKT1, ALK, AMER1, APC, AR, ARID1A, ASXL1, ATRX, BAX, BRAF, BRCA1, CALR, CARD11, CBL, CCND1, CDK4, CDKN2A, CDKN2C, CEBPA, CREBBP, CTNNB1, DDR2, DNMT3A, EGFR, EP300, ERBB2, ERBB3, ERCC2, EVI2A, EVI2B, EZH2, FBXW7, FGFR2, FGFR3, FGFR4, FLT3, GATA1, GNAQ, GNAS, H3-3A, HRAS, IDH1, IKZF1, IL6ST, JAK3, KDM6A, KEAP1, KIT, KMT2C, KRAS, LPAR6, MAML3, MAP2K1, MAP2K2, MAP2K4, MED12, MEF2B, MET, MLH1, MSH2, MSH6, MTOR, MYC, NF1, NF2, NFE2L2, NOTCH1, NPM1, NRAS, NSD2, NTRK1, OMG, OPCML, PAX5, PCDHA9, PIK3CA, PIK3CB, PIK3CD, PIK3R1, PIK3R2, POLE, PPP2R1A, PTEN, PTPN11, PTPRD, PTPRT, RAC1, RAF1, RB1, RHOA, RNF43, RRAS2, SF3B1, SMAD2, SMAD4, SMARCA4, SMARCB1, SOS1, SPOP, STK11, TET2, TGFBR1, TNFAIP3, TP53, TRRAP, TSHR, U2AF1, VHL, WT1, XPO1
